Source: Rummagene, which extracts columns of genes from supplementary tables. Genes are given as human symbols even where the study used another organism, and not in the table's order.

Genes (7): SLC7A11 GSS GCLC MAP2 SLC1A5 GFAP GLS
Column: cells-09-00995.nxml--Antigen
Caption: (GFAP, a marker for astrocytes) or a cocktail solution containing MAP1 and 4-HNE antisera (**Table 1**)  Primary antibodies used in the present study4-HNEASCT2GCLCGFAPGLSGSGSSMAP2xCTβ-actin

Paper: PMC7226967
